Paper: PMC10398787
Source: Rummagene, which extracts columns of genes from supplementary tables. Genes are given as human symbols even where the study used another organism, and not in the table's order.

Column: v1.xml-Table_6-Antigenic_Proteins
Genes (18): HMGB1, PRDX4, PRDX1, ANXA5, HP, GPX3, DEFA1, ENO1, LPO, LMNA, SOD1, LMNB2, ANXA11, ALB, ANXA1, ANXA2, C4BPA, PRDX2
